Source: Rummagene, which extracts columns of genes from supplementary tables. Genes are given as human symbols even where the study used another organism, and not in the table's order.

Genes (5): DEFB1, DEFB118, DEFB119, DEFB127, DEFB132
Column: 1471-2148-8-113.nxml--Gene
Caption: synonymous and non-synonymous polymorphic sites and fixed differences between the human and macaque exon **2**  Human-macaque divergence and human coding polymorphisms of genes positively selected in catarrhine primatesDEFB127DEFB120DEFB132DEFB118DEFB1n

Paper: PMC2373304
